Paper: PMC8865905
Source: Rummagene, which extracts columns of genes from supplementary tables. Genes are given as human symbols even where the study used another organism, and not in the table's order.

Column: ijn-17-783.nxml--Target_Gene
Caption: housekeeping gene to normalize the expression level. The primer sequences selected are listed in **Table 1**  Primer Sequences of the Selected GenesCOL1BSPBMP-2OPNVEGFANG-1GAPDH
Genes (5): ANGPT1, GAPDH, IBSP, SPP1, VEGFA
